Paper: PMC5033653 (part 3 of 20)
Gene lists read by software from the paper's tables and supplementary files (Rummagene). Names were converted to human gene symbols, whatever the organism studied; row order is not kept.

Column: NIHMS753666-supplement-2.xlsx-p1271-GENE_IDS
Genes (1447): FMOD, ERVW-1, ALPP, MMP11, NFAT5, ETFB, DOK7, PCDH15, PRDM9, ZNF205, IGFBP3, CNTNAP3B, SERPINB1, ZMYM6, ADGRG3, CNTN5, CIMAP1D, KRTAP5-1, KRT15, DUSP29, ESCO2, PSAPL1, FLG2, ZFHX4, GPC5, HDDC3, ARAP3, JMJD4, TDRD15, LARP7, SLC38A6, FIGN, REL, OGFR, TPSAB1, NBPF6, MAGEC1, FATE1, ZNF844, HSPB2, PCSK7, ZNF284, TKTL1, GOLGA8S, CHRNG, CCDC166, OXSR1, NAPEPLD, GCAT, HTR3D, MYH1, FCRL3, ARL8B, GPR63, SCAF1, PLEKHH3, PP2D1, DMRT2, CDRT15, KYNU, KRTAP5-3, BAIAP2, HMX2, RRP12, SHROOM2, KCNH4, ABCA6, DISP1, SHFL, ATG4C, CAVIN3, SGCB, NCOA5, CCDC40, IL17RA, ZNF432, E2F7, TIMCC, FLG, ANO3, WSB2, ERMARD, CHST15, LYG1, RAB33B, EGR2, DNAJC24, ITGB6, MLLT3, WDR97, NTRK1, CD209, HOXB9, DENND2C, GRM5, RTP4, FNBP4, KRT39, AHNAK, IFRD2, DPP7, ZNF707, MYO9B, ERMP1, NKX3-2, STAG3, PRB1, FOCAD, ANKRD50, ZFHX3, CRYBG3, ILF3, RSPH1, KRTAP10-1, GPRC5C, COL6A2, LRRC9, NPIPB5, PCLO, EP400, CLDN16, TPTE2, ANKRD36, FCGR2A, GUCY2F, IL4I1, FAM47C, LAMTOR5, TTYH1, LRRC14, STUB1, ERCC6L2, MUC20, KRTAP5-10, FBN3, RNF186, CCR9, RBM11, FAM186A, PRIM2, HLA-C, KRT86, NKX2-4, UGT1A1, TIAM2, FBXO15, DNAJC30, MYT1L, SLC44A5, ITGA3, CD14, ENSA, DLX6, PCGF3, R3HDM1, MUC21, NACA, LIPH, SNX13, AGAP6, ZDHHC11B, PHGR1, VCF2, TRIM65, PLCB3, KRT77, HTT, CITED1, ATP9B, GTF2IRD2, MYLK2, OR8D1, ZNF623, RGPD3, CD93, NOX1, LCP2, ALG8, CAPN8, RAB17, DSG4, USF3, TRPA1, MUC12, MMP3, LMTK2, OR10V1, JMJD8, RHBG, TMEM131, POU6F2, POTEH, SLC26A6, PRAMEF2, ANXA11, CYP4F22, SHANK3, DNAH12, KRTAP4-11, SSBP4, ZNF318, ARHGEF10L, MLC1, TMEM268, ATRX, GNAS, ALDH16A1, ZFP28, SLC6A20, IVL, LILRB5, LAMA3, RAE1, ZYG11B, SCN4A, PRR12, CAPN11, KANK4, CCDC73, SELP, TTN, CAMKMT, MELTF, EFCAB7, DLL1, DAPK1, FSTL5, C10orf53, ASB10, PTPN21, HSD17B4, ETAA1, IL9R, ACOX1, CLSPN, GAB2, COL27A1, OSBPL11, SLC19A1, DRC11, RBMXL3, NOA1, ALG2, IL33R, KRT18, BTBD2, SAXO2, HSF1, PITPNM1, TYRO3, KRT3, ABCG2, KIF12, CRNN, GOLGA8H, PPP1R13L, FASTKD5, SPEG, ZNF513, TACR2, AASS, ASZ1, DGAT1, ZNF697, NOBOX, FAM181A, POM121, GPALPP1, RHOD, MAGEB1, TMEM88, STRIP2, PRSS23, OR10A2, EPG5, ZNF846, ID4, HIVEP1, LYST, EVL, POU2AF3, HIF1A, SAMD1, LBP, CLCA2, BARD1, MYH13, PPIL2, ELP3, B3GLCT, GPRC5B, BRI3, MYO1A, HLA-DRB1, POLR3A, TAF4, PSMB9, DAAM1, PRAM1, RTP5, KRTAP4-7, PTPRU, UNC13D, KRTAP10-6, ZNF141, CHTF18, NFKB2, ARHGAP29, GAL3ST4, BCR, DUSP1, STAB2, IFT140, CYP27A1, C3orf49, GMPS, ZMYM2, NAV1, OR51T1, CALHM3, NR1H4, MUC1, HIP1, CCDC106, CRYBB3, MECP2, ITGB7, OR4F17, ATXN7, VEZF1, ROS1, HYAL4, NPIPB4, FETUB, LATS2, GOLGA6D, AGAP5, SALL2, TXNDC2, OR4A16, AOC1, TEP1, KATNA1, DRD5, SEC24C, PCDHB4, POM121L12, LIAT1, MAGEB10, NCOR2, GOLGA8F, TULP4, DOP1B, KMO, CCNJ, CECR2, COL28A1, GRK5, CLIC5, SEPTIN7, SLC9C1, PRB2, LOXHD1, DHTKD1, NKAPL, DCAF8L1, ARSD, URI1, NOXA1, AOC2, RGL3, GPD2, MTR, VARS2, RNF25, TBC1D23, LTN1, SP8, ESR2, LILRA6, FAM227A, HLA-B, DEAF1, ADGRA1, HTR1A, PRAMEF10, ADCK2, HRG, CCP110, KLHL40, NR4A1, RADIL, FRMPD2, PRAMEF1, ART4, RPS6KB2, FBXW10, CDAN1, KCNN3, ZNF90, MRPS22, MUC6, LTK, GPRIN3, GALNT11, CDK11B, ATP2B3, ASAP2, TCP1, APOF, BTN1A1, DMWD, KRTAP5-5, FADS6, TUBGCP6, HLA-DRB5, CLCN2, ZNF557, LCOR, OR7A5, MUC17, ITGA8, NPIPB11, TTBK1, LAMA4, MSH6, RNF169, FBXO47, PCDHA1, ADGRE2, SEPSECS, MYOCD, FRMD8, SLC6A13, BSG, ICOSLG, KRTAP2-1, M1AP, PMS1, OR10J1, SETD1B, SCNN1D, SPRN, GDF7, KRTAP4-5, SPATA31H1, ZNF726, COL13A1, LRRC37A2, AR, KIF14, THBS4, RNF17, RASL10A, HNF4G, TMEM130, ECD, TTC6, ANXA10, DIS3, TTC16, ZNF626, GOLGA8M, ADAMTS6, PYGB, STOX1, CHMP6, PKD1, DLC1, RIMKLB, MUC2, CHGA, PEX5, WBP11, ZNF335, BRD2, UTRN, JCAD, SMC4, SERPINA5, EXTL3, HLA-A, ZNF69, AVEN, SLC27A6, MSANTD3, CDH22, GOLGB1, GOSR2, ZNF236, OR2J1, CEACAM16, NOP9, LRRK2, CDHR5, VIL1, CD163L1, ESX1, ADGRV1, TNRC18, DCHS2, PLXDC1, DECR2, NPIPB6, SATB2, SMAD6, IDE, PDE4DIP, CLSTN3, LRTM3, SDR42E1, BICRAL, GREM1, TAS1R2, SYNGAP1, COL18A1, RMC1, CHAT, SACK1E, C14orf39, MYO9A, TRANK1, LRRC3C, CLTCL1, HDC, PABPC3, OR11H6, GDNF, ARHGEF37, QTMAN, SPATA9, TUBB8B, PDYN, EML2, CNOT12, PDX1, ZNF549, ZNF563, FOXO6, CAND2, USP38, MKKS, PODNL1, PGAP1, RAP1GAP2, FLNB, EXOC1, SHISAL1, SMIM21, AHDC1, MRPL38, MICAL2, ZNF850, CATSPER2, SLC6A19, DNM1L, TNFRSF10C, CATSPERD, YEATS2, DLG2, WNK2, CHID1, MUC4, OR2T34, SCGB1D1, PJVK, SUSD1, HAPLN4, HPS5, ABCA8, ZNF354B, MUC16, WWOX, SF3A2, SLC37A4, SCAF11, ERAP2, RPL7A, MPHOSPH10, PCDHB14, RTEL1, OR2T8, SIGLEC14, RNASE3, CCDC66, QRICH2, KRTAP5-7, ROCK2, KRT10, GAREM2, ULK1, BACE1, NYNRIN, BPNT1, GCNA, PCDHA8, ZSWIM6, COL6A6, ZZZ3, TRMT10A, BRAT1, MDC1, FAM50A, SETD5, HOXC12, GREB1L, HEPHL1, UBA6, EGF, LCN2, GCNT2, ST6GALNAC1, PILRB, SDAD1, RWDD2B, RSPH6A, ESRRA, SACS, CPNE3, LSM11, IGSF8, CACNA1I, PCDHB7, WDR37, KIF5A, LPIN3, APOL1, TMPRSS13, TMCC3, CD160, PCDHGB3, FCRL1, PNISR, GRK6, KIF13B, PPP2R1B, CRELD2, TDG, FOXD4L3, ZNF729, GART, CDON, DSP, ALDH1A3, BTN2A2, UNC80, MUC5B, DNAH6, CACNA1A, KDM6B, SLC25A13, ZNF142, CCDC57, MYO18B, AMOTL2, IFNA7, BICDL2, COG1, TCHH, PCDHB2, DNAH9, GOLGA8T, PTPRN2, FCF1, INF2, CDH19, IFNL3, MANEA, FOXE1, CSF2RA, SYNE1, HRC, ERVV-2, IBTK, ABCD3, KRTAP10-2, DENND5B, ACAN, DEXI, PLCD4, MMGT1, MED25, MACROH2A1, CCDC177, RNF213, RHOXF2, GZMM, GFRA2, ITGA2, SIGLEC8, PNKP, HTR3A, CMYA5, PLEKHH1, CFAP53, FUT3, TRIOBP, GOLGA8N, ANKRD30A, ADH6, DHFR, VPS13D, HIVEP3, LAMC3, PLPPR4, ANO9, JPH2, ANKRD12, ROBO4, KLF7, HRNR, NTRK3, CYP4F3, ZNF521, KCTD8, ARX, TUB, ABCB1, ATP8B4, KRTAP4-8, DENND3, TLN2, NR4A3, SORCS3, SH3PXD2A, RPTN, SPEN, SLC4A9, OR52M1, MEPCE, CCDC30, UGT2B15, GDF11, NLRC5, MYO7B, LRRC47, ALK, PSMF1, LILRB4, CNTN6, SIGLEC11, ODAD2, PCF11, ADGRL1, GRHL3, RBM47, EOLA2, TRIP6, GREB1, RORC, MUC19, DHX34, ZNF423, GBE1, HAS1, GALNT5, DOCK6, MTRES1, GALNT6, ATP8B3, LINS1, PNPLA3, FLAD1, ATG2B, EIF3J, AMZ1, IQSEC3, ATM, TTLL9, RPP30, OR4N4, SLC27A3, OR2AK2, CEL, BOD1L1, VPS13B, CR2, LRRC37A, MFSD12, HERC2, SLC22A17, MYT1, CETN2, OCA2, MIA3, IGFLR1, DTNBP1, PRDM12, CTNND2, SHC2, SYT6, OPA1, MAST4, UBC, ZNF66, OTUD4, UNC5C, PLCZ1, DCANP1, PLXNA4, R3HDM2, HNRNPAB, ZFP57, PCDHGA2, PRR11, ZNF571, SCAPER, NPIPB13, HPSE, DMBT1, PLIN4, BICRA, GHR, FGFR1, ZNF343, DNAH14, TRPM4, PLA2G4E, ADAMTS9, KSR1, TARBP2, LIPC, STK33, POU3F3, OAF, DGKQ, HLA-DQA2, ZNF773, TMX2, ZNF415, STK3, USP39, TGOLN2, RBM10, MLXIP, ANAPC2, NCAN, ZNF345, ITGA4, KIAA1549, ARID1B, ZNF708, RPGRIP1L, AKAP12, SCYL1, POU2F1, C1QTNF4, PSORS1C2, NLRP13, GDPGP1, NID1, ZXDC, ZFP36L2, ZDHHC2, KLHL27, KRT6A, ZNF664, KLHL3, RBBP8NL, RHPN1, ZYG11A, PLXNB3, OR4B1, ENDOV, ARHGAP26, ADAM29, SIGIRR, OLFML3, C9orf43, C19orf25, SLC22A12, CLK3, PDZRN4, RPGR, FANCA, OBSCN, NR0B1, TRIM49, RNF225, ZNF784, SPOPL, CMTM8, COL12A1, MYH9, ZNF816, NYAP1, MFF, GOLGA3, KCNK17, HERC6, FN3K, CNOT2, SEMA4A, SARM1, PIEZO1, ARHGEF35, NSRP1, REV1, MS4A6A, RNF128, BLOC1S3, GTF2E2, BMP6, PPM1D, RNASET2, ADAM23, FOXD4L5, FHOD3, SIX1, ZNF749, MFNG, LNP1, ATP9A, GABRP, COX19, TXNDC5, HTRA3, CUBN, CDYL, CEP192, FDXR, MOG, ZNF543, SIN3B, TENT5A, BTN3A1, MRPL52, TTC38, FAN1, FBRS, MAP2, DLGAP5, AHSA1, AHRR, TMEM175, LRRIQ1, LHFPL5, GRB7, PARG, UGT2A3, ERCC3, HELQ, PSAT1, LPA, TMC1, PPARGC1B, CENPE, DSEL, CXXC1, JMY, SLC9B1, RNF19B, NDUFB10, PTCHD4, NFS1, HLA-DQA1, NUP214, FBXO38, DNAH1, FAT4, ERBB4, PMEL, CEP78, ATOSA, ZFP36, LRP5, PDGFC, ABCC12, EYS, SPINK7, DDX27, CNTNAP3, ZNF157, XYLT2, SBSN, IL1A, TMPRSS9, DCDC1, ZNF414, ZNF560, CENPO, PRKG2, PRELID1, SLAIN1, RYR1, MASTL, ACSBG1, LIF, ZDHHC4, DMRTA2, SLC30A7, SLC45A1, PATJ, SYT5, ATN1, TPRX1, SORL1, TM4SF18, GFI1, HS3ST6, RFX8, GALP, SELENOV, SNED1, OR2T35, UROC1, AGK, NUP188, FLNC, ZNF33B, ALDH1L1, ABTB2, TTC29, STK11IP, UMODL1, KRTAP5-4, ARHGEF17, CEACAM6, PSMB2, CCDC82, ZNF257, FBN2, SSTR1, SORBS2, DOCK8, SLC26A11, C2CD3, KCTD18, HBQ1, ADAM17, KRT4, CSNK2A3, PCDHB1, CD1A, ARID3A, B4GALT3, OSBPL5, DENND11, ARHGEF40, SUSD2, TMEM145, VPS35L, ABLIM3, VCX3A, SPAG16, STK4, CRK, C9orf85, MPDU1, AMBRA1, MMP17, NFIA, VPS33B, NUBPL, MEGF9, ZKSCAN4, PCK2, NADSYN1, DCLRE1B, ZCCHC7, FIRRM, HEATR5A, LRRC24, DDX55, POGK, KCNK6, EIF2B2, KCNH6, TAS2R30, NPIPB12, UCHL1, NINJ1, MYL5, OR2F1, CLIC6, SYPL2, GTF2IRD2B, PLCH2, NES, PLEKHA4, AK2, MYL6, CDC42BPG, SLC33A2, NFASC, CATSPERT, ITPKB, TBC1D16, WIZ, MPRIP, GSPT1, DCHS1, ZNF280D, DUOX1, UBE2O, FBXL6, TFR2, CAST, NFKBIZ, PKP2, MAP3K15, RIN3, IGSF22, BICC1, F5, CFAP119, MTMR4, DRAXIN, SLC22A6, TBCD, ZCCHC2, IL16, CPZ, SLC6A3, KRTAP9-1, IGLL5, KDM3B, HRCT1, ABCC8, USP17L18, NMUR2, PTPRQ, PRKD2, ELMOD1, UQCC5, HPSE2, PRKDC, USP36, RECK, MED12L, LMTK3, HAVCR2, DUS1L, ZDHHC11, MYRFL, CTR9, PWP2, MCC, ADAMTSL1, DNAAF5, TRIB1, CUZD1, ZNF610, PLAA, ABCC3, RPRD2, RAB8A, IL12RB2, ZNF20, C4orf50, ARVCF, BRD3, IKBIP, PRAMEF4, EXOC6, IGFN1, ATXN1, CIAO3, TRAK1, KCNC3, ARID1A, NLRP14, PRR35, PRDM13, CDC42EP1, H2AC6, MUC7, MACF1, ATAD2, EVI5, GAGE2A, ZNF835, DST, TSPY8, ROPN1, CDC42BPA, BEND6, ZNF429, ERICH6, DAAM2, PPP1R9A, OR2T2, CRISP2, UGCG, KRT6B, DCAF8L2, BUB1B, CLEC1A, OGG1, CDC25B, ABHD8, NUS1, APPL1, MUCL3, ERBB2, KNL1, PHLPP1, COL6A1, CSMD3, ZFP92, TAL1, RPL14, MSL2, RNF26, ORC6, PTPRJ, AHNAK2, GLCCI1, EFCAB8, CENPB, PCSK5, SLC12A2, P2RY2, PCDHA13, SKIDA1, VASN, RBFOX2, FBXO16, ITGA5, TRIM59, ZNF461, ZNF385D, ANO10, CLEC18B, ZAN, ZBTB39, ZNF44, KRT36, OR5M3, CLU, RP1L1, ZSCAN20, PCDHGA9, ALMS1, NHSL3, EFCAB10, MAGEE1, CDH7, NELFE, MYOM2, ESAM, AP3D1, TPSD1, IQCE, VCX3B, GALNS, NID2, ZNF395, USP54, KBTBD11, KANK3, NEFH, C2CD5, ANKRD17, CD248, DNAH11, LIG4, B4GALT4, VPS51, NPIPA1, TRIM45, CPSF1, NCF1, PPL, FSTL1, NDUFS1, ARHGAP30, CLEC18A, ATP6AP1, OTOF, C10orf71, GJA8, ZNF100, GOLGA8O, SLC26A9, DSG2, JAG2, DRD4, DZANK1, TRPV3, CHCHD10, FRAS1, GOLGA8A, PAM, PLS1, ALPK1, SRRM2, ERMN, PDE6B, KCNH5, PRX, E2F2, RABGGTA, MZF1, PM20D2, U2AF2, HUS1, VCX, ANKLE1, NKX2-3, SPDYE1, TEX15, ZNF41, MKNK2, SLFN5, SEC16A, RNF212, RANGRF, ZNF580, NBEA, ALKBH3, ZNF93, KIF1C, HTR2B, ASB15, KIF26B, LRP1, KLHL10, ADGRA3, NR3C2, GAS2L1, FOXD4L1, FARP1, GPSM1, AGAP3, PCDHGA7, DMRTC2, CCDC34, FAM47A, SRP68, AKR7A3, FAM120B, NACAD, SPAG17, TEKTL1, PPEF2, ZNF71, PRR36, CFAP46, UNC13A, MSH4, DYNC2I2, ARMCX4, FAAP20, UBXN1, SNAP91, SLC35G5, GOLGA6C, CYB5R2, KRT9, DNAH10, FLVCR2, ZIC5, RAD54L2, SERPINA6, TNS4, BNIP2, ZNF479, SUCLA2, PRB4, HLTF, NTRK2, ASPN, MAFA, EHBP1L1, GYG1, ALS2, ANGPTL5, WEE1, APC, TBP, CDKL2, PLCE1, APOE, BRI3BP, GOLGA6L4, SRGAP1, NCAPH2, CASZ1, SPHK1, NIT1, JKAMP, NOAZFP, ANKRD11, BTBD7, GOLGA8J, P2RX6, AMN, GID4, ROM1, GP1BA, TRMT61B, KRTAP24-1, ADAMTS15, KRT25, ALOXE3, RRBP1, CHST1, GSDMB, REV3L, MISP3, SH3BP5L, HNRNPUL2, MYO5B, ATG9B, OR8U1, CIZ1, NAV2, RALYL, CHEK2, CLN8, ATXN3, TAS2R10, KRT84, CCDC174, TUSC1, UBR1, ARHGEF5, ZNF254, ALDH8A1, ATP4A, ABCA13, GOLGA8Q, DACT2, SLC5A6, PRG4, UNKL, PCNT, CCDC183, ZNF419, EXO1, STAT6, DNAH17, HEBP2, MRM3, SOX21, IL32, SLA, HLA-DQB1, CCDC136, FAM149A, GIMAP7, DSPP, CRYAA, TNFAIP2, WT1, GLRX3

Column: NIHMS753666-supplement-2.xlsx-p1271-GENE_IDS_CANONICAL
Genes (1359): SIGLEC14, DSEL, PJVK, ABCA13, BICRAL, PPL, GOLGA8A, ATG2B, PSAPL1, ASB15, ATAD2, IL1A, GAS2L1, UMODL1, KCNK17, MSL2, CD93, CCDC73, GOLGA8S, MACROH2A1, TRPV3, ZNF707, GALNT5, SIN3B, ADAM17, MISP3, ITPKB, MYO1A, CDH19, PRAM1, ATP8B4, MEPCE, ACAN, LNP1, DNAH6, P2RX6, SH3BP5L, UTRN, DHFR, MYH13, LAMA4, PABPC3, ADAM23, CLN8, DRC11, SIGIRR, SLC26A9, CD209, ZNF557, ZNF395, ANO9, REL, UGT2B15, OR4B1, JKAMP, KRT77, PIEZO1, RHBG, DHTKD1, KRT36, FATE1, SPRN, NOP9, ART4, DMRTA2, EGF, PCDHA8, CCDC136, ZNF93, MMP11, ALK, TTN, EXOC6, DNAH9, ESRRA, SCNN1D, USP36, CXXC1, TRIM45, PLCB3, RPS6KB2, UQCC5, IGFBP3, ROCK2, ANXA10, GRHL3, GYG1, ZNF343, VPS33B, ZNF479, ASZ1, LRRK2, MAGEC1, MFF, RALYL, GCNA, UBA6, MZF1, RFX8, DDX55, MFNG, ROBO4, KRT9, SEMA4A, LIPH, GCAT, PCDHA1, SLC26A11, SPOPL, KRTAP4-7, RIMKLB, MYO5B, IGSF22, DMRTC2, DOCK8, ALDH1L1, RNASET2, HDC, UGT2A3, NTRK2, OR2T35, FCF1, DNAJC24, F5, BTN3A1, FAM181A, PLCD4, PCSK7, PPARGC1B, SLC35G5, TAS1R2, ALDH16A1, SIX1, BNIP2, ABCA6, SERPINB1, ZNF257, SLC6A19, MKKS, MEGF9, CLIC5, COL27A1, IBTK, ANKRD17, NELFE, KIF5A, BARD1, BOD1L1, CECR2, SLA, RIN3, BLOC1S3, DCAF8L1, ASB10, BICC1, NFKBIZ, ZNF816, CPNE3, RBM47, MRM3, CAPN8, FRMPD2, NR3C2, TKTL1, KRTAP24-1, IL16, R3HDM2, EFCAB7, KRTAP5-5, CNTNAP3, ZNF415, KIF14, UROC1, POLR3A, HMX2, KRT18, DCAF8L2, ACOX1, SARM1, IDE, ZFHX4, FBXO38, CFAP119, ABHD8, ZDHHC11, FOXD4L3, RAD54L2, GFI1, ITGA2, UBR1, MMP3, CCDC174, GREB1L, UBXN1, MYT1L, SYT6, MAGEB10, C14orf39, KNL1, NID2, RSPH6A, NYNRIN, TTYH1, NCOA5, ARL8B, CCDC106, OBSCN, IL33R, HEPHL1, AR, PARG, SUSD1, NUP188, KRT84, ZFP36, DCHS1, CYB5R2, FLG, MUC16, NPIPB12, TDRD15, KYNU, NFS1, ZNF432, DLX6, SELENOV, DSG4, TRMT61B, PRX, MUC5B, OR8U1, CIMAP1D, CLDN16, TPSAB1, GABRP, ZNF513, GLCCI1, NLRP14, MYH1, ADAMTS9, SCAPER, PPEF2, LRP5, FAT4, SLC38A6, AGAP6, ODAD2, ZMYM2, KRT15, ZNF71, GBE1, SACK1E, ZCCHC2, ANO3, MLLT3, ST6GALNAC1, RAB33B, FAN1, C3orf49, CEP78, CRISP2, IFNA7, ZNF236, DLGAP5, NBEA, IL4I1, KCNN3, ESR2, DSPP, MRPL52, TEP1, DHX34, TXNDC5, TPRX1, HTRA3, ABCB1, RNF169, ABTB2, OR51T1, TTC29, ROPN1, NPIPB5, PRDM9, PSAT1, NSRP1, APC, STAG3, HBQ1, OR2J1, ALG2, MSH6, BAIAP2, EML2, GID4, CEL, DNM1L, PKP2, PDZRN4, CCR9, FBN2, TPSD1, INF2, NCAPH2, RTEL1, EOLA2, TDG, CACNA1I, ABCA8, TTC6, GTF2IRD2, SNAP91, IQSEC3, GREM1, COL18A1, ZXDC, CCDC166, PM20D2, NOBOX, DENND2C, ATM, IVL, FSTL5, SRRM2, SLC22A17, ARHGAP30, TRIM59, ZNF419, FAM50A, NFAT5, ALS2, ATN1, SMAD6, VCX3B, SPAG17, DLC1, IGFN1, DIS3, UCHL1, STK3, MSH4, CDHR5, PHGR1, LAMTOR5, FBXL6, STAB2, ATRX, OTUD4, KRTAP5-7, HPSE, GTF2IRD2B, THBS4, PLXNA4, LRRC24, TTLL9, IFNL3, HPSE2, ZSCAN20, MRPL38, AKR7A3, ATOSA, SYNGAP1, CDKL2, GALP, ZYG11B, ZNF580, CFAP46, KRTAP4-8, CCDC34, JCAD, TMPRSS13, SLC27A3, PRB1, DRD5, FASTKD5, POU2AF3, WDR97, CLEC18B, TAF4, BRI3, RTP4, XYLT2, KRTAP5-4, NTRK1, GPR63, ZNF345, ITGA5, DENND5B, NAV1, CR2, DOCK6, ADGRA3, MYO7B, ZBTB39, PATJ, AMZ1, NKAPL, HS3ST6, HELQ, ZSWIM6, GOLGA6L4, DECR2, RBM10, GOLGA3, MAST4, OGG1, ITGA8, HTR3D, ULK1, SPINK7, PSMB2, SCAF1, POU2F1, NPIPB6, VEZF1, LTN1, SLC6A20, FDXR, ARHGAP29, OR11H6, CLCN2, LILRB4, DEXI, C9orf43, PRAMEF2, RBBP8NL, FAM47C, DUOX1, ZNF623, KLHL10, ERBB4, APOF, AHDC1, MAFA, GPSM1, PRAMEF1, VPS13D, KRT6B, NBPF6, TAS2R10, RBM11, LIF, PDYN, PYGB, RSPH1, SUCLA2, SLC25A13, FANCA, PRR11, PILRB, FOXD4L5, HRC, SPATA9, KLHL27, QRICH2, PCDH15, OR8D1, ANKRD36, CAMKMT, MASTL, OXSR1, LTK, MS4A6A, SLC22A6, TAL1, TMCC3, TMPRSS9, TBCD, PTPN21, HLA-DRB1, MYO18B, SH3PXD2A, ZKSCAN4, SBSN, CAPN11, SHANK3, RAE1, ZFP92, ZNF697, ADAM29, SLC6A13, ATXN7, SYT5, PNISR, CLK3, DRD4, ERCC3, KDM6B, PRDM12, SRGAP1, CPSF1, DENND11, PMS1, MMGT1, PRB2, DNAH11, TACR2, ERMN, CSMD3, ANGPTL5, SIGLEC8, ZNF844, GMPS, NOXA1, PEX5, VCX, SLC5A6, OR2AK2, CMYA5, P2RY2, ZNF69, AGAP5, ZFHX3, ATP4A, EXTL3, ADCK2, RABGGTA, COL28A1, ITGA3, SLC45A1, PLEKHH3, UBE2O, CACNA1A, OGFR, GDF7, ARHGEF5, SHFL, ZNF846, TMEM88, ABCC12, NADSYN1, COL6A2, KANK3, ZNF44, USP17L18, KCNH6, ARMCX4, CCDC66, OR4F17, KRT4, FRAS1, CDH22, MPRIP, GPRC5C, ZNF549, PNKP, MSANTD3, TBP, CDC42EP1, PCF11, PCDHGB3, GFRA2, PLS1, GSPT1, EPG5, CRYBB3, HIVEP1, ZNF141, VASN, B3GLCT, ZNF90, LRRC3C, SHC2, SLC4A9, SP8, EXOC1, KLF7, FCGR2A, ALPK1, SAXO2, ILF3, PAM, ESAM, KRTAP4-5, SORCS3, COL13A1, FAAP20, BRAT1, ZFP36L2, DLG2, FIGN, MYT1, PDE6B, CPZ, ZNF284, HLA-DRB5, TRIM65, CYP4F3, DNAH1, GOLGA8O, ADAMTS15, LHFPL5, HAPLN4, BACE1, NHSL3, OR52M1, CCDC82, CNOT12, GLRX3, HIP1, RNF212, PCDHA13, KRT3, KCTD8, KMO, CD160, ZNF318, LCOR, SIGLEC11, PTPRQ, MMP17, NACAD, MYO9A, MUC7, NFIA, UNC13D, PRKG2, TUSC1, ALKBH3, ATXN1, TNFRSF10C, PRAMEF4, POU6F2, GJA8, CTR9, FAM186A, NEFH, PRR12, TCP1, MPDU1, MUC20, TFR2, FOXE1, OSBPL11, DRAXIN, PPP1R13L, CRNN, MAP2, LYG1, MUC1, PRDM13, NUBPL, MUC4, TNS4, EVL, FRMD8, ERMP1, NLRP13, BTN1A1, MAP3K15, MFSD12, TRANK1, SLC30A7, DNAH17, GAREM2, MYOM2, MYOCD, TUBB8B, ALG8, ZAN, BCR, ERICH6, SLC26A6, HNRNPUL2, HTR3A, ARX, LILRA6, DACT2, TULP4, NCF1, H2AC6, VPS35L, TEX15, KIF26B, STOX1, DCANP1, CATSPER2, ABCC3, PRAMEF10, RHOD, CDH7, FBN3, PLPPR4, TXNDC2, TM4SF18, SEC24C, IL32, HERC6, KRT10, UNC5C, RORC, ERMARD, AHRR, TTC38, ZNF414, COL12A1, CHEK2, MACF1, UNC13A, BICRA, RBFOX2, AKAP12, HSPB2, ZIC5, TIAM2, CYP27A1, GALNT6, CHMP6, ARAP3, ERAP2, PLEKHA4, TENT5A, HLA-DQA1, KRTAP9-1, GAL3ST4, PTPRJ, SNX13, APOE, FLAD1, HTR1A, RNF19B, TBC1D23, FBXO15, GIMAP7, NTRK3, ANKRD50, ATG9B, ATP9B, ZNF571, RECK, VCX3A, MTR, ZNF784, MLXIP, DUSP1, CHGA, USP38, FARP1, ZNF335, DAPK1, KRTAP4-11, HRCT1, OR10A2, PCDHB4, C2CD3, CD163L1, IL12RB2, KCNH5, RPGR, NPIPB11, DAAM1, LRRC37A2, SLC12A2, CMTM8, ARID1B, IGLL5, TGOLN2, STK11IP, LSM11, RPP30, CUZD1, OLFML3, WT1, KCNH4, JPH2, MECP2, ANAPC2, PRKDC, STUB1, ZNF354B, IL9R, DNAAF5, VPS51, C1QTNF4, ZYG11A, NAV2, CIAO3, CHAT, SHISAL1, GAGE2A, RNF25, NOX1, MUC21, LINS1, ESCO2, ALDH1A3, ERVV-2, FAM47A, R3HDM1, SORL1, DLL1, PRB4, CLIC6, EYS, SYNE1, HTR2B, ZDHHC4, WNK2, GOLGB1, NID1, ARHGAP26, AMBRA1, DCLRE1B, GHR, CDC42BPG, TMEM175, GRB7, MUCL3, NINJ1, ZNF423, WEE1, OSBPL5, KRTAP10-6, AGAP3, SNED1, SKIDA1, KRT39, ADGRL1, GPC5, ZNF142, ZNF461, ARSD, ZNF835, ZNF157, CATSPERD, RNASE3, FAM227A, KRTAP10-2, COL6A1, TMEM268, CLCA2, TARBP2, ARHGEF40, ARHGEF17, NR0B1, ROS1, RANGRF, TRMT10A, SCGB1D1, PLXDC1, BMP6, PDE4DIP, OCA2, HYAL4, PDX1, PCNT, MRPS22, DNAH10, CHRNG, ANKRD11, BSG, LIPC, DNAJC30, MUC2, FHOD3, BEND6, NYAP1, NDUFS1, SSTR1, TYRO3, PLAA, SDR42E1, ZNF729, PLIN4, CIZ1, PP2D1, CENPE, NOAZFP, IGFLR1, KRT25, ROM1, PRR36, HLA-A, ATG4C, MYH9, ZFP57, GPALPP1, AMOTL2, FBXO47, CCDC30, GOLGA6D, OR7A5, ARID3A, DEAF1, TUBGCP6, CDON, ECD, PPP2R1B, FOXO6, TTBK1, DMRT2, GPRIN3, CNTN6, TAS2R30, ZNF626, MUC12, POTEH, UNKL, ETAA1, ADGRV1, NR1H4, DISP1, SPDYE1, USP39, HLTF, RNF17, CAVIN3, PPIL2, SSBP4, B4GALT4, LBP, LATS2, EHBP1L1, EFCAB10, UGCG, RBMXL3, CDK11B, PCDHB7, SERPINA5, TRPA1, OR5M3, MTMR4, KCTD18, PKD1, GALNT11, APPL1, KANK4, ELMOD1, LPIN3, CSF2RA, SCAF11, YEATS2, FN3K, ACSBG1, ZNF66, RGPD3, CENPO, ZDHHC11B, HLA-C, CNTNAP3B, FLNB, FBXO16, WBP11, RP1L1, NPIPB13, AMN, E2F7, BUB1B, ZFP28, FLNC, TMC1, CDC42BPA, LRRC37A, PCDHGA9, PRSS23, CDC25B, TUB, SERPINA6, AP3D1, SCN4A, OAF, COX19, NUS1, ABCD3, PPP1R9A, GREB1, RTP5, SLFN5, LMTK2, HNF4G, GRM5, AASS, EGR2, NES, PCDHB1, GDNF, HAVCR2, UBC, ARHGEF37, TLN2, PCDHGA7, KIF13B, MELTF, SELP, CTNND2, ALDH8A1, SACS, CD1A, CCDC177, MED25, MYRFL, AHSA1, MLC1, AHNAK, KLHL40, NCOR2, ATP9A, ZNF749, ATXN3, RPRD2, LAMC3, KIAA1549, SRP68, EP400, MYLK2, CETN2, TRIP6, MIA3, ITGB7, CENPB, ZMYM6, LPA, MUC17, CCDC57, GOLGA8Q, HUS1, ZNF560, FLG2, LRRIQ1, RNF26, PHLPP1, REV1, PCLO, AHNAK2, OR2F1, ZNF850, BPNT1, ORC6, PRR35, DPP7, PODNL1, GTF2E2, SETD1B, MUC6, PTPRU, HIVEP3, PWP2, WDR37, SETD5, EIF3J, ABCC8, HRG, PSMB9, ARVCF, ITGA4, BTN2A2, PPM1D, CEP192, SCYL1, GAB2, MED12L, ARID1A, HOXB9, ANKRD30A, DAAM2, LRP1, TRIB1, CDAN1, PLXNB3, ERVW-1, BRD2, SPEG, LRTM3, CNOT2, NKX2-3, RNF128, DUSP29, MPHOSPH10, ZNF664, KIF12, SEPSECS, LAMA3, GDPGP1, NMUR2, LARP7, TNFAIP2, E2F2, EFCAB8, OR2T8, KIF1C, CCP110, GDF11, GOLGA8J, SLC44A5, KRTAP5-10, FCRL3, ZNF521, KDM3B, ZNF280D, HAS1, NLRC5, SYPL2, AOC1, ASPN, ZZZ3, CHID1, DOP1B, CEACAM16, ALMS1, EXO1, CALHM3, KBTBD11, STK4, DZANK1, CLSTN3, SLC9C1, TPTE2, OR10J1, ABLIM3, M1AP, SLC27A6, GART, ASAP2, FNBP4, USF3, CUBN, SOX21, HNRNPAB, GOLGA8F, DDX27, FGFR1, LMTK3, PDGFC, AOC2, TRPM4, POU3F3, COL6A6, VIL1, IGSF8, JMY, ADGRE2, GOLGA8N, TIMCC, ELP3, FOCAD, ARHGEF10L, PRKD2, GPD2, DGKQ, GOLGA8T, ALOXE3, CEACAM6, ANXA11, KRT86, U2AF2, TTC16, OR2T2, IKBIP, TMEM131, PSORS1C2, FLVCR2, DMWD, ITGB6, TEKTL1, RPL14, GRK6, HIF1A, RPGRIP1L, EIF2B2, C10orf71, MICAL2, NKX3-2, ZNF254, GOLGA8M, IQCE, FBXW10, LIAT1, TMX2, MTRES1, ZNF610, ANKRD12, TRIOBP, FADS6, CAND2, ZCCHC7, STRIP2, TRIM49, CRYBG3, NR4A3, DUS1L, NUP214, MYL5, FBRS, SHROOM2, HSD17B4, RPL7A, C4orf50, PRIM2, LRRC9, ZNF429, KCNK6, ATP2B3, NAPEPLD, FSTL1, PRG4, CFAP53, JAG2, RNF225, ESX1, SUSD2, CHST1, CYP4F22, CLU, SORBS2, AVEN, CCDC183, RGL3, GUCY2F, TCHH, ID4, PMEL, HSF1, CRELD2, SPEN, FUT3, ABCG2, NCAN, SPATA31H1, ZNF41, IFT140, HLA-B, FIRRM, HPS5, IFRD2, GP1BA, OR4A16, RASL10A, FMOD, ETFB, JMJD4, SLC9B1, WIZ, SATB2, HRNR, RHPN1, REV3L, OR10V1, GOSR2, LRRC47, PGAP1, DOK7, RPTN, SMC4, UNC80, PSMF1, IL17RA, SAMD1, VARS2, DYNC2I2, GRK5, PTPRN2, ZNF385D, NKX2-4, ZNF726, URI1, BTBD2, KRTAP5-1, CASZ1, PCK2, PCDHB14, B4GALT3, LRRC14, GZMM, KRT6A, FETUB, LYST, RWDD2B, CDRT15, HOXC12, ARHGEF35, ZNF33B, HERC2, KATNA1, CLSPN, NFKB2, NOA1, PLCE1, RRP12, ATP6AP1, TMEM130, SLC33A2, RNF186, CLEC18A, DSG2, MUC19, FAM149A, APOL1, FOXD4L1, GOLGA6C, RMC1, VPS13B, COG1, BRD3, NFASC, CNTN5, CD14, CLTCL1, ZNF20, LCN2, CSNK2A3, PCDHGA2, SGCB, ZNF563, ZDHHC2, ZNF708, RADIL, USP54, C2CD5, STAT6, HLA-DQA2, RAP1GAP2, OR4N4, DMBT1, SLC22A12, CHCHD10, HEBP2, PNPLA3, RYR1, ZNF543, VCF2, ADH6, NPIPA1, FAM120B, SF3A2, DSP, HTT, PCDHB2, OPA1, RHOXF2, ZNF100, GSDMB, PLEKHH1, ZNF205, MDC1, BICDL2, PITPNM1, ERBB2, MAGEE1, SDAD1, DGAT1, CATSPERT, KCNC3, ALPP, TBC1D16, KRTAP10-1, POM121L12, BRI3BP, OR2T34, KRTAP5-3, DENND3, CLEC1A, PRELID1, FCRL1, POGK, MCC, SLC37A4, GOLGA8H, HLA-DQB1, LCP2, CD248
